Gene lists read by software from the paper's tables and supplementary files (Rummagene). Names were converted to human gene symbols, whatever the organism studied; row order is not kept.

Genes (57): ACVR2A, AXIN2, BAIAP3, BMP4, BMP6, BRAF, CACNA2D4, CCND1, CCND2, CDK2, CDK4, CHEK1, COL2A1, DAXX, DUSP6, EGFR, EPOR, ETV4, FAS, FEN1, FGF11, FOS, GNA11, GZMB, H2AX, HDAC4, HRAS, ID2, IL12RB2, IL1R2, IL23A, ITGB6, LAMA1, LAMB3, LEFTY2, LTBP1, MAP3K5, MTOR, NF2, NFE2L2, NTRK1, OSM, PHF6, PIK3CA, PKMYT1, POLD1, RB1, RUNX1T1, RXRG, SFRP2, SKP1, SOS1, SOS2, SP1, THBS1, UBB, WNT16
Column: PATH-259-194-s001.docx-2-Param_gene
Caption: grown as described previously [13] and were maintained in different media (supplementary material, Table **S1**)  Supplementary materials and methods Figure S1. Validation of the pCHK1‐Ser345 antibody Table S1. Cell lines and their respective culture media Table S2. Markers and fluorophores used for multiplex immunofluorescence staining Table S3. Correlation analysis of significantly expressed genes in the PanCancer pathway panel Table S4. Molecular and histological background of the 15 ovarian cancer cell lines used in the study  Click here for additional data file

Paper: PMC10107453
